Paper: PMC2740629
Gene lists read by software from the paper's tables and supplementary files (Rummagene). Names were converted to human gene symbols, whatever the organism studied; row order is not kept.

Column: v1.xml-Table_1-Strongest_SNP
Genes (7): CHRNA3, MIA3, PCSK9, MTHFD1L, APOB, SMAD3, LDLR
